Paper: PMC9490888
Gene lists read by software from the paper's tables and supplementary files (Rummagene). Names were converted to human gene symbols, whatever the organism studied; row order is not kept.

Column: 12920_2022_1359_MOESM1_ESM.docx-0-117_PRGs
Caption: of the GeneCards database were set as “Protein Coding RNA” and “Relevance Score > **1**  Additional file 1: Table S1. There were 117 PRGs left after merging and removing duplicates. Table S2. 38 out of 87 dePRGs have corresponding miRNAs binding. Table S3. 68 out of top 200 de-lncRNAs have corresponding miRNAs binding. Table S4. 8 out of top 200 de-circRNAs have corresponding miRNAs binding. Table S5. Enrichment pathways between high and low risk groups results from GSEA
Genes (117): ABL1, ADORA1, ADORA2A, ADORA2B, ADORA3, AGER, AIM2, APIP, APOE, BAK1, BAX, BRD4, BSG, CAMP, CARD8, CASP1, CASP3, CASP4, CASP5, CASP6, CASP8, CD274, CDK9, CEBPB, CHMP2A, CHMP2B, CHMP3, CHMP4A, CHMP4B, CHMP4C, CHMP6, CHMP7, CPTP, CRTAC1, CTSG, CTSV, CYCS, DDX3X, DHX9, DPP8, DPP9, DRD2, EEF2K, ELANE, ELAVL1, FGF21, FNDC4, FNDC5, FOXO3, GBP1, GBP5, GJA1, GSDMA, GSDMB, GSDMC, GSDMD, GSDME, GZMA, GZMB, HDAC6, HMGB1, IFI16, IKBKE, IL18, IL1A, IL1B, IL32, IRF1, IRF2, IRF3, MALT1, METTL3, MKI67, MLKL, MRE11, MST1, NAIP, NEK7, NFE2L2, NFKB1, NLRC4, NLRP1, NLRP3, NLRP9, NLRX1, NR1H2, P2RX7, PARP1, PCSK9, PECAM1, PGF, PRDM1, PRF1, PRKN, PTEN, PTGS2, PYCARD, SDHB, SIRT1, SLC16A4, SQSTM1, STAT3, STING1, STK4, TET2, TFAM, TP53, TP63, TREM2, TRIM21, TRIM31, TXNIP, UBR2, UTS2, VDR, ZBP1, ZDHHC1

Column: 12920_2022_1359_MOESM1_ESM.docx-1-mRNA
Genes (38): ABL1, ADORA2B, BAK1, BAX, BRD4, CASP3, CASP8, CEBPB, CHMP2B, CHMP3, CHMP4C, CHMP7, CYCS, DHX9, DPP8, DPP9, EEF2K, ELAVL1, HMGB1, IL1A, IRF2, NEK7, NFE2L2, NFKB1, NLRX1, NR1H2, PARP1, PRDM1, PTEN, SQSTM1, STAT3, STK4, TET2, TFAM, TP53, TXNIP, UBR2, VDR
